Paper: PMC6911092
Source: Rummagene, which extracts columns of genes from supplementary tables. Genes are given as human symbols even where the study used another organism, and not in the table's order.

Column: 41467_2019_13751_MOESM3_ESM.xlsx-Fig_1a-Unnamed_2
Genes (10): CCL13, CCL22, CCL26, CCL4, CRP, CXCL8, IL2, IL6, TNF, VEGFA
